Source: Rummagene, which extracts columns of genes from supplementary tables. Genes are given as human symbols even where the study used another organism, and not in the table's order.

Genes (5): KLF10, KLF12, KLF6, KLF7, KLF8
Column: 1471-2164-11-155.nxml--KLF_Gene
Caption: presence of many of the predicted miRNAs in cell-lines where repression was observed (Table **3**)  Genes containing uAUGs predicted to interact with expressed miRNAsMORCHOPMDM2ADH5/FDHKLF13

Paper: PMC2842251
